Gene lists read by software from the paper's tables and supplementary files (Rummagene). Names were converted to human gene symbols, whatever the organism studied; row order is not kept.

Genes (5): AREG, CDC25A, CDK1, CDK2, GAPDH
Column: 41598_2018_32522_MOESM1_ESM.docx-1-Gene_name
Caption: 1 and Fig. 1a–d; examples of each staining intensity are shown in Supplementary Fig. **S1**  Dataset 1

Paper: PMC6189173
